Source: Rummagene, which extracts columns of genes from supplementary tables. Genes are given as human symbols even where the study used another organism, and not in the table's order.

Genes (541): A1BG, ABLIM1, ACAA2, ACADVL, ACAT2, ACSL4, ACTB, ACTG1, ADA, ADD3, ADTRP, AIF1, AK2, ANGPTL4, ANKRD37, ANXA1, ANXA11, ANXA2, ANXA5, APH1A, APOBEC3H, ARHGDIA, ARHGDIB, ARID5A, ARL4C, ARL6IP6, ARPC1B, ARPC2, ARPC3, ARPC5, ASB2, ATP5F1E, ATP5MC1, ATP5ME, ATP5MK, BBC3, BCAP29, BCL7C, BEND5, BEX3, BHLHE40, BIN2, BLVRB, BTG1, C12orf57, C12orf75, CACYBP, CALCOCO2, CALHM6, CALM3, CAMK1, CAMTA2, CAPG, CARD16, CARHSP1, CASP3, CAVIN3, CCDC6, CCL5, CCNA2, CCND3, CCR7, CCT4, CD151, CD226, CD27, CD38, CD44, CD48, CD53, CD59, CD63, CD7, CD70, CD74, CD82, CD96, CD99, CDC25B, CDK18, CDKN1A, CDV3, CFL1, CFLAR, CHCHD10, CHMP5, CHST12, CIB1, CISH, CITED2, CKLF, CLEC2D, CLIC1, CNBP, CNN2, COL6A2, COMMD6, COPRS, CORO1A, CORO1B, COTL1, COX17, COX5A, COX7C, COXFA4L3, CPPED1, CRIP1, CRTAP, CST7, CSTB, CTSB, CTSC, CTSH, CTSL, CUTA, CYB5A, CYBC1, CYTIP, DAD1, DAZAP2, DBNL, DCUN1D5, DDB2, DDIT4, DDT, DDX39A, DDX5, DEGS1, DHCR7, DHRS2, DHRS3, DIMT1, DNAJC12, DNPH1, DOCK8, DPP4, DUSP4, DUSP6, DYNLL1, EBI3, EBP, ECE1, ECH1, EED, EEF1A1, EGLN3, EIF2S2, EIF4EBP1, ELOB, ENO1, ENPP2, ENSA, ERG28, ERP29, ETHE1, ETS2, EVL, FABP5, FAM3C, FDFT1, FDPS, FDX1, FHL3, FLOT1, FNBP1, FOXP1, FSCN1, FTH1, FTL, FYB1, GADD45GIP1, GAPDH, GATA3, GATM, GBE1, GBP1, GBP2, GBP5, GIMAP4, GIMAP7, GLUL, GMFG, GNAI2, GNG5, GNPDA1, GPAA1, GPI, GPR157, GPR35, GPX4, GRINA, GSTK1, GSTO1, GTF2B, GZMA, GZMB, GZMM, H1-5, H2AX, H3-3A, H3-3B, HACD4, HAGHL, HCFC1R1, HCLS1, HDAC1, HDGFL3, HILPDA, HLA-B, HLA-C, HLA-DMA, HLA-DPA1, HLA-DPB1, HLA-DQA1, HLA-DQB1, HLA-DRA, HLA-DRB1, HLA-DRB5, HLA-E, HMGB1, HMGB2, HMGCS1, HMGN2, HMSD, HNRNPA3, HNRNPU, HOPX, HP1BP3, HPGD, HSD17B8, HSF4, HSP90AA1, HSPB1, HTATIP2, HTRA2, IDH2, IER2, IER3, IFI30, IGFBP2, IKZF1, IL2RA, IL32, IL4I1, IL7R, IMPDH2, INSIG1, IQGAP2, IRF1, ISG20, ITGA4, ITGAE, ITGAL, ITGB2, ITGB7, ITM2A, ITM2B, IVNS1ABP, JAML, JMJD6, JUNB, KCNA3, KLF2, KPNA2, LACTB, LAMTOR5, LAPTM5, LAYN, LBR, LCK, LCP1, LDLRAD4, LGALS1, LGALS3, LIMD2, LIME1, LMCD1, LMNA, LPXN, LSP1, LTA, MACROH2A1, MAL, MAP2K1, METAP2, METTL9, MIIP, MKI67, MKNK2, MPRIP, MRPL23, MT-ATP6, MT-ATP8, MT-ND3, MT-ND4L, MT2A, MT3, MTHFD1L, MTHFD2, MTLN, MVD, MYBL2, MYL12A, MYO1G, MZB1, N4BP3, NAMPT, NAPSA, NARF, NBDY, NCAPD2, NDFIP1, NDUFA1, NDUFA3, NDUFB1, NDUFC1, NDUFS5, NEK6, NELL2, NFKBIA, NHERF1, NHP2, NINJ1, NKAP, NKG7, NME3, NOC3L, NPM1, NRN1, NTRK2, NUCB1, NUCB2, NUDT4, NUSAP1, OCIAD2, OSM, OSTF1, OXNAD1, P4HB, PALLD, PARVB, PARVG, PCED1B, PCLAF, PDCD4, PDCD5, PDLIM1, PDLIM4, PDLIM7, PERP, PET100, PFKL, PGK1, PIGX, PIM2, PKM, PLAAT4, PLAUR, PLIN2, PLK1, PLP2, PNRC1, POLR2E, PPA1, PPDPF, PPIB, PPP1CA, PPP1R14B, PPP1R2, PPP2R2A, PRDX1, PRDX2, PRDX3, PRF1, PSAT1, PSMA4, PSMA6, PSMB10, PSMB8, PTGER2, PTMA, PTMS, PTPRC, PTTG1IP, PYCARD, PYCR1, RAB11FIP1, RAB13, RAB9A, RAD21, RALB, RALY, RASGRP2, RASGRP4, RBIS, RBM3, RBPJ, RCSD1, RDX, RGCC, RGS16, RIOX2, RNASE6, RNASEH2B, RNASEH2C, RNF187, RNF213, ROMO1, RPL14, RPL21, RPL22L1, RPL24, RPL31, RPL34, RPL35, RPL35A, RPL36, RPL36A, RPL37, RPL37A, RPL38, RPL39, RPL41, RPP30, RPS10, RPS15A, RPS17, RPS21, RPS25, RPS27, RPS27L, RPS28, RPS29, RPS4Y1, S100A10, S100A11, S100A6, S1PR4, SARAF, SCCPDH, SEC11A, SEC61G, SELENOH, SELPLG, SEPTIN1, SEPTIN6, SERPINB1, SFPQ, SH2D2A, SH3BGRL3, SHISA5, SINHCAF, SKAP1, SLAMF1, SLC25A1, SLC25A36, SLC25A5, SLC2A1, SLC75A1, SLIRP, SMAD3, SMC4, SMS, SNRPE, SNRPF, SOCS1, SORD, SPN, SPRY1, SQOR, SRGN, SRSF2, SRSF7, SSBP4, SSR2, STAMBP, STAT1, STAT3, STC2, SUB1, SUN2, SYNGR2, TAF1D, TAP1, TAX1BP1, TBCB, TFRC, TIMP1, TK1, TLE5, TMA7, TMBIM4, TMEM147, TMEM179B, TMEM243, TMEM258, TMIGD2, TMSB10, TNFAIP8, TNFRSF12A, TNFRSF14, TNFSF10, TNIP2, TOX2, TPM4, TRADD, TRAP1, TRAT1, TRIM22, TRIR, TSC22D3, TSPO, TSTD1, TTC39C, TUBA1B, TUBA1C, TUBA4A, TUBB4B, TXNDC17, TXNIP, TYMP, TYMS, UBALD2, UBE2C, UBE2S, UFM1, UPP1, UQCRQ, UTP6, VDAC1, VDAC2, VDR, VIM, WDR1, WDR45B, WIPF1, XBP1, YWHAZ, ZBED2, ZBTB25, ZFP36L2
Column: mmc3.xlsx-CD8_markers_TRM_vs_TCONV-Unnamed_0; mmc3.xlsx-CD8_markers_TRM_vs_TCONV-Gene; mmc3.xlsx-TCF7CD8_markers_TRM_vs_TCONV-Unnamed_0; mmc3.xlsx-TCF7CD8_markers_TRM_vs_TCONV-Gene
Caption: related signatures and reduce KLF2 and CD69−CD103−CD8+ gene set expression (Figures 3C and 3D; **Table S2**)  Table S2. Differential expression of resident memory, early memory, and circulation-associated genes in CAR-TRM versus CAR-TCONV cells and CD8 subpopulations, related to Figure 3Differential expression analysis of genes related to resident memory T cells, early memory T cells, and circulation-associated markers in CAR-TRM and CAR-TCONV cells as well as within CD8 subpopulations. The table is divided into three tabs: Tab 1, CD8 markers comparing TRM and TCONV cells; Tab 2, CD8 markers within distinct CD8 clusters; and Tab 3, TCF7CD8 markers comparing TRM and TCONV cells. Each tab displays the following parameters for the respective genes: p value (P_val), average log2 fold change (Avg_log2FC), percentage of cells expressing the gene in the first population (Pct.1), percentage of cells expressing the gene in the second population (Pct.2), adjusted p value (P_val_adj), cluster assignment, and gene symbol

Genes (1290): ABHD14B, ABLIM1, ABRACL, ACAP1, ACAT1, ACAT2, ACD, ACOT7, ACP1, ACSL4, ACTB, ACTN4, ACY1, ACYP1, ADD3, ADISSP, ADTRP, AHCY, AIF1, AK2, AK4, AK6, AKR1A1, ALDOA, ALDOC, ALOX5AP, AMZ2, ANAPC11, ANGPTL4, ANKRD37, ANLN, ANP32B, ANP32E, ANXA11, ANXA2, ANXA2R, ANXA5, AP2S1, APBB1IP, APEX1, APOBEC3H, APRT, AQP3, ARF4, ARG2, ARGLU1, ARHGAP11A, ARHGAP19, ARHGAP45, ARHGDIA, ARHGDIB, ARID5A, ARL2, ARL4C, ARL6IP1, ARL6IP5, ARLN, ARMH1, ARPC3, ARPC5, ASF1B, ASPM, ATAD2, ATAD5, ATIC, ATOX1, ATP2A3, ATP5F1B, ATP5F1E, ATP5MC1, ATP5MC3, ATP5MK, ATP6V0B, ATP6V0E1, ATP6V1G1, AURKA, AURKB, B2M, BANF1, BARD1, BATF3, BAX, BBC3, BCAP31, BCAS4, BCAT1, BCKDHA, BCL2L12, BEND5, BEX3, BHLHE40, BIN1, BIN2, BIRC5, BLOC1S1, BNIP3, BNIP3L, BOLA3, BRCA1, BRCA2, BRK1, BTF3, BTG1, BTG2, BTG3, BUB1, BUB3, BUD23, BZW2, C12orf57, C17orf58, C1QBP, C21orf58, CACYBP, CALCOCO2, CALHM2, CALM2, CALM3, CAMK1, CAMK4, CAMTA2, CANX, CAPG, CAPZB, CARD16, CARHSP1, CASP4, CAVIN3, CBFB, CBLB, CBX5, CCDC107, CCDC167, CCDC18, CCDC34, CCDC6, CCDC69, CCDC85B, CCDC90B, CCL5, CCNA2, CCNB1, CCNB2, CCND2, CCNF, CCR7, CCT2, CCT3, CCT4, CCT5, CCT6A, CCT7, CCT8, CD151, CD2, CD247, CD27, CD37, CD38, CD3D, CD3E, CD3G, CD44, CD48, CD5, CD52, CD53, CD55, CD58, CD6, CD69, CD7, CD70, CD79B, CD82, CD8A, CD8B, CD96, CD99, CDC20, CDC25B, CDC42SE1, CDC42SE2, CDC6, CDCA2, CDCA3, CDCA4, CDCA5, CDCA8, CDK1, CDK4, CDKN1A, CDKN2A, CDKN2C, CDKN2D, CDKN3, CDT1, CENPA, CENPE, CENPF, CENPK, CENPM, CENPN, CENPU, CENPV, CENPW, CENPX, CEP55, CFL1, CFLAR, CHAF1A, CHCHD2, CHD4, CHST12, CIAO2B, CIP2A, CIRBP, CISD1, CKAP2, CKAP2L, CKAP5, CKB, CKLF, CKS1B, CKS2, CLDND1, CLEC2B, CLEC2D, CLIC3, CLK3, CLNS1A, CLSPN, CLSTN3, CMC2, CMTM3, CNBP, CNIH4, CNN2, CNTRL, COL6A2, COMMD4, COMMD6, COMMD7, COPRS, CORO1A, CORO1B, COTL1, COX17, COX5A, COX6A1, COX7A2L, COXFA4, COXFA4L3, CRIP1, CRTAP, CSDE1, CSK, CST7, CSTB, CTCF, CTNNAL1, CTSC, CTSD, CTSW, CUTA, CYB5A, CYBA, CYC1, CYCS, CYP1B1, CYP51A1, CYTH4, CYTIP, DAD1, DAZAP2, DBF4, DBI, DBNDD2, DCTD, DCTN3, DCUN1D5, DCXR, DDB2, DDIT4, DDX39A, DDX5, DEF6, DEGS1, DEK, DENND10, DENND6B, DEPDC1B, DHCR7, DHFR, DHRS2, DHRS7, DIAPH3, DIMT1, DLGAP5, DNAJC12, DNAJC18, DNAJC2, DNAJC21, DNAJC4, DNAJC8, DNAJC9, DNMT1, DOK2, DPP4, DPP7, DRAP1, DSCC1, DTD1, DTYMK, DUSP1, DUSP2, DUSP4, DUT, DYNC2I2, DYNLL1, EBI3, ECE1, ECH1, EED, EEF1A1, EEF1B2, EEF1D, EEF1E1, EEF1G, EEF2, EGLN3, EIF1, EIF2AK4, EIF2S2, EIF3D, EIF3E, EIF3G, EIF3K, EIF4A1, EIF4A3, EIF4EBP1, EIF4H, ELAVL1, ELL2, ELOVL5, EMP3, ENO1, ENOPH1, ENY2, EPAS1, EPB41, EPC1, EPRS1, ERG28, ERP29, ESCO2, ESD, ETFA, EVL, EXOSC5, EXOSC8, EZH2, EZR, FABP5, FADS1, FAH, FAM111A, FAM111B, FAM162A, FAM174C, FAM216A, FANCG, FANCI, FARSB, FAU, FBL, FBXO22, FBXO5, FDFT1, FDPS, FDXR, FEN1, FKBP11, FKBP1A, FKBP4, FLNA, FLOT1, FLT3LG, FNBP1, FOS, FSCN1, FTH1, FUS, FXYD5, FYB1, G3BP2, GAD1, GADD45A, GADD45B, GADD45GIP1, GAMT, GATA3, GATM, GBE1, GBP2, GBP5, GCA, GCAT, GCSAM, GDI2, GGCT, GGH, GIMAP1, GIMAP2, GIMAP4, GIMAP5, GIMAP7, GLG1, GLO1, GLRX5, GLUL, GMFG, GMNN, GNA15, GNAI2, GNAS, GNL3, GNPTAB, GPI, GPN3, GPR35, GPSM3, GPX4, GRAP2, GRHPR, GRINA, GRPEL1, GRSF1, GSTK1, GSTM3, GSTO1, GSTP1, GTF2B, GTSE1, GUSB, GYPC, GZMA, GZMB, GZMM, H1-2, H1-3, H1-4, H1-5, H2AC11, H2AC16, H2AJ, H2AX, H2AZ1, H2AZ2, H3-3A, H3-3B, H3C2, H3C3, H3C4, H4C3, HACD4, HADH, HAT1, HAUS1, HAUS8, HAX1, HCLS1, HCST, HELLS, HIGD2A, HILPDA, HIRIP3, HJURP, HLA-A, HLA-B, HLA-C, HLA-DPA1, HLA-DQA1, HLA-DRA, HLA-DRB5, HLA-E, HMGA1, HMGB1, HMGB2, HMGB3, HMGN2, HMMR, HMOX2, HMSD, HNRNPA1, HNRNPA2B1, HNRNPA3, HNRNPAB, HNRNPC, HNRNPD, HNRNPF, HNRNPR, HNRNPU, HNRNPUL1, HP1BP3, HPCAL1, HPGD, HPRT1, HRH2, HSD17B7, HSD17B8, HSDL2, HSF4, HSP90AA1, HSP90AB1, HSPA8, HSPB1, HSPD1, HSPE1, HSPH1, HTRA2, IARS1, ICAM3, IDI1, IER2, IER3, IFI16, IFI6, IFITM1, IFITM2, IFITM3, IFT57, IGBP1, IKBIP, IKZF1, IL10RA, IL16, IL2RA, IL2RB, IL2RG, IL32, IL4I1, IL7R, ILF2, ILK, IMPDH2, INCENP, INSIG2, IPO5, IQGAP2, IRF1, IRF4, ISG15, ISG20, ITGA4, ITGB2, ITGB7, ITM2B, ITM2C, IVNS1ABP, JAK1, JAML, JMY, JPT1, JUN, KDM5B, KIF11, KIF14, KIF15, KIF20A, KIF20B, KIF22, KIF23, KIF2A, KIF2C, KIF4A, KIFC1, KLF13, KLF2, KLF6, KLRK1, KMT2E, KNL1, KPNA2, KPNB1, KRAS, KXD1, LAG3, LAMTOR4, LAMTOR5, LAPTM5, LAT, LAYN, LBH, LBR, LCK, LCP2, LDHA, LDHB, LEPROTL1, LGALS3, LIG1, LIMD2, LIME1, LITAF, LMAN1, LMNA, LMNB1, LMNB2, LRR1, LRRN3, LSM12, LSM3, LSM4, LSM5, LSM6, LST1, LTA, LTA4H, LTAP1, LTB, LY6E, LYPLA1, LYRM4, MACO1, MACROH2A1, MAD1L1, MAD2L1, MAD2L2, MAGED1, MAL, MAZ, MBNL1, MCL1, MCM3, MCM7, MCRIP2, MCUB, MDH1, MDH2, METAP2, METTL26, MFNG, MGAT1, MGST3, MICOS10, MIIP, MIS18A, MIS18BP1, MKI67, MLLT3, MLST8, MND1, MPC2, MRPL11, MRPL12, MRPL13, MRPL17, MRPL24, MRPL3, MRPL32, MRPL37, MRPL39, MRPL4, MRPL40, MRPL57, MRPS16, MRPS18B, MRPS26, MRPS34, MSMO1, MT-ATP6, MT-ATP8, MT-CO1, MT-CO3, MT-ND2, MT-ND3, MT-ND4, MT-ND6, MT1E, MT1F, MT1G, MT1X, MT2A, MT3, MTCH2, MTHFD1L, MTHFD2, MTX2, MVD, MVP, MXD3, MYBL2, MYC, MYL12A, MYO1F, MZT1, N4BP2L1, N4BP2L2, NACA, NAP1L1, NAP1L4, NAPSA, NARF, NASP, NAXE, NCAPD2, NCAPD3, NCAPG, NCAPG2, NCAPH, NCAPH2, NCF1, NCOA7, NCOR2, NCR3, NDC80, NDUFA7, NDUFAB1, NDUFC1, NDUFV1, NDUFV2, NEIL3, NEK6, NELFE, NFKBIZ, NHERF1, NHP2, NIPSNAP2, NIT2, NKG7, NME1, NME2, NME4, NOB1, NOC3L, NOL3, NONO, NOP10, NOPCHAP1, NOSIP, NPM1, NRN1, NSD2, NT5DC1, NTRK2, NUCB1, NUCB2, NUCKS1, NUCLEOLIN, NUDCD1, NUDCD2, NUDT1, NUDT21, NUDT8, NUF2, NUP58, NUSAP1, NUTF2, OIP5, OLA1, OPTN, ORAI1, ORAI3, ORC6, OST4, OTULINL, OXNAD1, P4HB, PA2G4, PAG1, PAGR1, PAICS, PAK2, PALLD, PAM16, PARK7, PARP8, PARVB, PBK, PBXIP1, PCBD1, PCBP1, PCLAF, PCNA, PDCD10, PDCD4, PDCD5, PDE4D, PDIA6, PDLIM1, PEBP1, PECAM1, PERP, PFDN2, PFDN4, PFDN5, PGAM1, PGD, PGRMC1, PHB1, PHF11, PHF19, PHGDH, PHPT1, PIF1, PIK3IP1, PIM1, PIM3, PKMYT1, PLAAT4, PLAC8, PLAUR, PLCG1, PLCXD1, PLIN2, PLK1, PLSCR3, PMAIP1, PNISR, PNRC1, POC1A, POLD2, POLD3, POLD4, POLR2E, POLR2H, POMP, PPA1, PPDPF, PPIA, PPID, PPP1R14B, PPP1R15A, PPP1R18, PPP2R2A, PRC1, PRDX1, PRDX3, PRDX4, PRELID1, PRELID3B, PRF1, PRKACB, PRKCH, PRKDC, PRMT1, PRPSAP1, PRR11, PRRC2A, PSAT1, PSIP1, PSMA1, PSMA2, PSMA6, PSMB1, PSMB3, PSMB5, PSMB8, PSMB9, PSMC3, PSMC6, PSPH, PTDSS1, PTGER2, PTGES3, PTMA, PTMS, PTPN22, PTPRC, PTPRCAP, PTTG1, PTTG1IP, PXMP2, PYCARD, PYCR1, R3HDM4, RAB13, RAB24, RAB8A, RAB9A, RABAC1, RAC1, RAC2, RACGAP1, RACK1, RAD21, RAD50, RAD51, RAD51AP1, RAD54L, RALB, RALY, RAN, RANBP1, RBBP7, RBBP8, RBMX, RBPJ, RCN1, RCSD1, RDH11, RDX, REEP5, RETREG1, RFC2, RFC4, RGCC, RGL4, RGS10, RGS16, RGS19, RHEB, RHOC, RHOF, RHOG, RHOH, RILPL2, RIMKLA, RIN3, RIPOR2, RMI2, RNASEH2A, RNASEH2B, RNASEH2C, RNASEK, RNASET2, RNF126, RNF149, RNF19A, RNF213, RNF7, RPA3, RPL10, RPL10A, RPL11, RPL12, RPL14, RPL15, RPL18, RPL21, RPL22, RPL22L1, RPL23, RPL24, RPL26, RPL27, RPL29, RPL3, RPL30, RPL31, RPL32, RPL34, RPL35, RPL35A, RPL36, RPL36A, RPL36AL, RPL37, RPL37A, RPL38, RPL39, RPL39L, RPL4, RPL41, RPL5, RPL6, RPL7, RPL7A, RPL8, RPL9, RPLP0, RPLP1, RPLP2, RPP30, RPS13, RPS14, RPS15A, RPS17, RPS18, RPS19, RPS2, RPS20, RPS23, RPS24, RPS25, RPS26, RPS27, RPS27A, RPS27L, RPS28, RPS3, RPS3A, RPS4X, RPS4Y1, RPS5, RPS6, RPS7, RPS8, RPSA, RRM1, RRM2, RRM2B, RRP7A, RSL1D1, RSL24D1, RSRP1, RTRAF, RUNX3, RUVBL2, S100A4, S1PR4, SAC3D1, SAE1, SAMHD1, SAP30, SARAF, SASH3, SAT1, SATB1, SCAMP3, SCAND1, SCCPDH, SCD, SCOC, SDF2L1, SDHB, SEC11C, SEC13, SEC61B, SEC61G, SELENOH, SELL, SELPLG, SEM1, SEPTIN1, SEPTIN6, SEPTIN9, SERBP1, SERF2, SERPINB1, SERPINB6, SET, SF3B6, SFPQ, SFT2D1, SGO1, SGO2, SH2D2A, SH3BGRL, SH3BGRL3, SH3BP1, SHCBP1, SHISA5, SHMT2, SINHCAF, SIRPG, SIT1, SIVA1, SKA2, SKA3, SKAP1, SKP1, SLBP, SLC16A3, SLC1A4, SLC1A5, SLC25A3, SLC25A4, SLC25A5, SLC2A3, SLC35F3, SLC39A1, SLC75A1, SLFN5, SLIRP, SMAP1, SMAP2, SMC1A, SMC2, SMC3, SMC4, SMDT1, SMIM26, SMS, SNRNP25, SNRPA, SNRPB, SNRPC, SNRPD1, SNRPE, SNRPF, SNRPG, SNRPN, SNU13, SOCS3, SORD, SP100, SPAG5, SPC24, SPC25, SPINT2, SPNS3, SPOCK2, SPTBN1, SQLE, SQOR, SQSTM1, SRGN, SRI, SRM, SRRM1, SRSF10, SRSF2, SRSF5, SRSF7, SRSF9, SSBP1, SSR2, SSR3, SSR4, SSRP1, ST13, ST3GAL1, STAG3, STAMBP, STAT1, STAT3, STAU1, STC2, STIP1, STK17A, STK17B, STK4, STMN1, STN1, STOML2, STRAP, SUGT1, SUMO3, SUSD3, SYNGR2, SYNRG, SYTL1, SYTL3, TACC3, TAF1D, TAF9, TAP1, TAX1BP1, TBC1D10C, TC2N, TCEA1, TCEAL4, TCF7, TCP1, TECR, TENT5C, TERF2IP, TFG, THEMIS, THRAP3, TIFA, TIMCC, TIMM13, TIMP1, TK1, TKT, TLE5, TMC6, TMEM106C, TMEM123, TMEM131, TMEM147, TMEM14B, TMEM160, TMEM258, TMEM59, TMEM97, TMIGD2, TMPO, TMSB4X, TNFAIP3, TNFRSF14, TNFRSF1B, TNIP2, TOMM22, TOMM5, TOMM6, TOMM7, TOP2A, TPM3, TPM4, TPP1, TPRG1, TPRKB, TPST2, TPT1, TPX2, TRA2B, TRADD, TRAF1, TRAF3IP3, TRAP1, TRAPPC6A, TRIAP1, TRIR, TROAP, TSC22D3, TSC22D4, TSHZ2, TTC9C, TTF2, TUBA1B, TUBA1C, TUBA4A, TUBB, TUBB3, TUBB4B, TUBB6, TUBG1, TUFM, TXK, TXN, TXNDC17, TXNIP, TXNL1, TXNL4A, TYMS, TZMP1, UBALD2, UBB, UBC, UBE2A, UBE2C, UBE2F, UBE2L6, UBE2R2, UBE2S, UBE2T, UBXN1, UBXN11, UFC1, UHRF1, UPRT, UQCC2, UQCRB, UQCRQ, USP1, UTP6, VAMP2, VAMP5, VAMP8, VBP1, VDAC1, VDAC2, VDR, VKORC1, VOPP1, VPS29, VRK1, VSIR, WARS1, WAS, WDR1, WDR18, WDR45B, WDR54, WIPF1, XBP1, XRCC5, YARS1, YBX1, YBX3, YEATS4, YIF1A, YIF1B, YPEL3, YWHAE, YWHAH, ZAP70, ZBED2, ZC3HAV1, ZDHHC12, ZFP36, ZFP36L1, ZFP36L2, ZNHIT1, ZWINT, ZYX
Column: mmc3.xlsx-CD8_markers_CD8_clusters-Unnamed_0; mmc3.xlsx-CD8_markers_CD8_clusters-Gene

Paper: PMC10313923
